Source: Rummagene, which extracts columns of genes from supplementary tables. Genes are given as human symbols even where the study used another organism, and not in the table's order.

Genes (34): FAT3, DOK6, ADAMTS14, AGAP5, KHDRBS3, NRSN1, OSBPL10, ZSWIM6, E2F3, IPO8, VPS13C, SLC39A8, IL20RB, KLHL1, NUP42, RHBG, GFUS, PSD3, OR52H1, CC2D2A, FAM135B, CXADR, MAP3K1, PIK3C2G, NDST2, KLHL7, RNF169, TMTC2, MEGF10, RASGEF1C, SYNPO2L, ADGRL2, ADGRV1, MED13
Column: tp2017210x4.xlsx-Accel200All-SYMBOL
Caption: Click here for additional data file

Genes (67): SPAG16, HSD17B4, IPO8, PLCB1, ARHGEF19, NCKAP5, CCL16, POLR1F, NRSN1, ADGRV1, PRIMA1, PTPRD, SUZ12, CDH4, NUP42, FANCL, GYPC, CIAPIN1, ARHGEF10L, TEX29, CABLES1, CCDC15, PLCB4, JDP2, OSBPL10, SH3YL1, PPP4R2, ARL4A, CCNH, SP100, COBL, CNTNAP2, CAMK1D, SMG7, TTC7A, CNTN4, LMO7, RHBG, PCARE, CALD1, PCDH12, GSKIP, DLGAP1, ALCAM, NDUFAF2, STEAP4, DCDC2C, EVI5, BCL2L14, TMEM65, CDH7, CDKAL1, CC2D2A, FAT3, TMEM250, MED13, TWIST1, RPN2, LHFPL3, XKR5, EFR3A, HLA-B, EPHA7, DDX47, GALNT13, EDIL3, IFT43
Column: tp2017210x4.xlsx-Accel200AA-SYMBOL
Caption: Click here for additional data file

Genes (41): BCKDHB, NEUROD6, TPK1, DNAAF5, CTC1, PFAS, RAPGEF5, CYB5R3, KLHL1, SUN1, TMEM132D, ADAMTS14, ABCA10, DLGAP1, PCSK2, TNP1, CBLN4, ADH1B, CDYL, SATB2, KCNMA1, METTL4, PODXL, LRP1B, HEG1, ATP1B3, SMARCA2, KLK6, GET4, RASGEF1C, HECW1, ITGA9, IL20RB, FOS, MAP3K1, FREM2, ME3, ADGRL2, UTP20, MAD1L1, ADAMTS2
Column: tp2017210x4.xlsx-Accel200CA-SYMBOL
Caption: Click here for additional data file

Genes (56): MAGI2, REL, UXS1, KATNIP, SMAD3, ARHGEF11, BICC1, OBSCN, OR8H1, DCLK2, SFTPD, OR8H2, RGS18, OR5I1, GBE1, PRDM15, TTC16, RCBTB2, OR8H3, CSMD1, BAIAP2L1, ACTL7A, MYO1G, DOK6, TBATA, ZNF469, VWC2, INSC, CNTNAP2, KDM4C, PLXNA4, SLC43A3, OR5AS1, KSR2, SH3GL2, PTPRD, OR5T1, ZBTB34, CACNA1D, ZXDC, MINPP1, NGEF, CMIP, OR10AG1, LMX1A, DDX60L, CBLN1, OR8I2, ANKMY1, TMPRSS5, USP45, P2RY1, MMP9, CSNK2A1, SEC61G, OR8K5
Column: tp2017210x4.xlsx-Gain200All-SYMBOL
Caption: Click here for additional data file

Genes (72): SPOCK1, GSAP, ZNF469, PLXNA2, CCDC102B, P2RY1, BAZ1B, IGF2, PHF2, RASEF, TASOR, KATNIP, CTU2, ARHGEF11, DPP7, CARMIL1, RBFOX1, FSD1, SPATA31C2, AGR3, CNTN5, PDE7B, TACR1, ARMC3, ANKRD30A, PTPRR, TBC1D22A, GLDC, OR2B6, BICC1, CYFIP2, POP7, ZNF250, OSGIN1, ANKRD7, SPTBN1, TTC16, ARHGAP11A, MED24, KCNK10, GRIK2, ZNF860, SLC43A3, PRMT3, GOLGA8B, HSF2BP, C11orf21, CACNG4, EBF4, ENPEP, TMPRSS5, LPAR1, LMO7, LIFR, SDK2, EPO, CNTN4, ANXA10, CAGE1, OSBPL3, RARB, VEZT, TMEM41B, GIGYF1, RORA, PCDH9, USP45, SYT14, HLA-DQB2, RAPGEF5, AZIN2, COL18A1
Column: tp2017210x4.xlsx-Gain200AA-SYMBOL
Caption: Click here for additional data file

Genes (47): ZNF562, LSG1, TMEM132B, SH3D19, SST, SLC35B3, AKR1C8, STK10, PSEN2, CARMIL1, GBE1, LRGUK, YES1, DDX19B, SLC14A1, KSR2, RBM24, AKR1C3, SGCZ, CBLN1, ABTB3, NSMCE2, CES3, PCSK5, CES2, MAP7, CDC7, MAP3K5, GRIK2, SH3GL2, AKR1C4, BRD1, NGEF, RASGEF1B, SMTNL2, MAGI2, GDF10, SGIP1, ANKMY1, MINAR2, ACTL7A, FBXL12, NAV1, PRKG2, TUSC1, PTPRD, ATP5F1A
Column: tp2017210x4.xlsx-Gain200CA-SYMBOL
Caption: Click here for additional data file

Genes (53): ACTL7A, STAMBP, CBLB, MSANTD3-TMEFF1, CCDC112, NCOA2, PCGF3, SPATA9, SYK, HS3ST4, GPM6A, TPST2, B4GALT6, ADAMTS12, ADGRV1, RPRM, TAFA2, CPNE4, ZZEF1, TAB2, CTNNA2, SAP130, COL22A1, GOSR2, MAGI2, IFNG, GALNT9, BANK1, TRIO, ASRGL1, CNTN5, ARL17A, IMMP2L, CDKAL1, IFT56, C2orf80, HAO2, CSMD1, SCGB1D4, PGGT1B, EDIL3, FBLN2, NRG3, GARIN5B, SHISA9, DRC11, ADAMTS17, SFRP1, KIF5B, GBA3, USP12, GPR180, GCFC2
Column: tp2017210x4.xlsx-Anti200All-SYMBOL
Caption: Click here for additional data file

Genes (40): LRRC3B, ATP6V1E2, MMP8, TPST2, STAMBP, UNC13C, CAPN10, GBA3, PDP1, AZIN2, IMMP2L, CNTN5, PDK4, CXCL12, MGAM, HADHB, TDRP, CSMD1, IKZF2, ZZEF1, PITPNM3, STAP1, ITPR3, PTPRN2, TRIO, MB21D2, PLOD2, TMEM132B, PRSS35, DIP2A, MAPK4, GRM8, SFRP1, PLEC, MSC, DYNC1I1, SPRED2, PCNX2, REG3A, BCL11B
Column: tp2017210x4.xlsx-Anti200AA-SYMBOL
Caption: Click here for additional data file

Genes (39): GRIK2, RPRM, SERINC1, COL22A1, MTSS1, PDE10A, COXFA4L3, ELFN2, RBMS3, ASCC3, PLAGL1, DUSP10, TGFBR2, POP1, UHRF2, B4GALT6, KCNA6, HSF2, PARN, TAB2, ZC3H15, PKIB, QPCT, GALNT9, UBE2E2, SPATA9, PPP2R5C, HNRNPL, BOC, KIF5B, ACTL7B, COL6A5, TMEM144, NAALAD2, CMIP, RGS6, SDR16C5, TOX2, PAX7
Column: tp2017210x4.xlsx-Anti200CA-SYMBOL
Caption: Click here for additional data file

Genes (24): SLC35B3, CABLES1, C11orf21, AKR1C8, ACTL7A, TMPRSS5, POP7, SPAG16, TTC16, LIFR, EPO, LMO7, CYB5R3, NRSN1, PCDH12, SH3GL2, MAP3K1, CCDC102B, KSR2, UXS1, PTPRD, IPO8, GIGYF1, PLCB4
Column: tp2017210a.nxml--Gene
Caption: AA probands revealed the genome-wide significant associations with SNPs in IPO8, PCDH12 and LMO7 (**Table 3**)  Top SNPs associated with eye movement measures across all probands and in subsets of probands defined by ancestryIPO8LMO7SLC25A51P1PCDH12STX2RPN2LOC105372897ZNF740CABLES1LTN1PLCB4SLC8A1-AS1ARL4CMIR572LOC285889ARHGEF10LCCDC175LINC00615MIR5007UXS1ACTL7APOP7GIGYF1C11orf21LINC01098EPOCCDC102BLOC100506422TMPRSS5KSR2LOC101929645ATP6V1E2LOC101928283LOC101929660

Genes (22): TMPRSS5, ATP6V1E2, UXS1, LMO7, CABLES1, PCDH12, STX2, RPN2, LTN1, GIGYF1, IPO8, ARHGEF10L, C11orf21, ARL4C, PLCB4, CCDC102B, ACTL7A, ZNF740, CCDC175, KSR2, EPO, POP7
Column: tp2017210a.nxml--Symbol

Genes (76): HECW1, LRP1B, CCDC15, TMEM132D, SMG7, GET4, CDH4, RASGEF1C, CCNH, STEAP4, LMO7, PLCB4, IFT43, ADH1B, RPN2, EPHA7, FREM2, ABCA10, KLHL1, EVI5, SUN1, ADGRV1, ADAMTS2, DLGAP1, SH3YL1, CIAPIN1, CDKAL1, CALD1, ARHGEF10L, PFAS, DNAAF5, ADGRL2, UTP20, TWIST1, CYB5R3, CCL16, ITGA9, PCDH12, KCNMA1, HSD17B4, OSBPL10, DDX47, FAT3, TMEM65, BCL2L14, NDUFAF2, ATP1B3, MED13, CAMK1D, PTPRD, TTC7A, ME3, ARHGEF19, CTC1, MAP3K1, NUP42, PLCB1, LHFPL3, RAPGEF5, HLA-B, PCARE, SPAG16, CC2D2A, MAD1L1, RHBG, FOS, CABLES1, HEG1, IPO8, GALNT13, JDP2, CDH7, SUZ12, TEX29, KLK6, GSKIP
Column: tp2017210x5.xlsx-IPA_GENES-Initial_Eye_Acceleration_n_89_genes
Caption: Click here for additional data file

Genes (91): GIGYF1, FSD1, TTC16, PLXNA2, AKR1C8, OSGIN1, STK10, PSEN2, BICC1, RARB, TBC1D22A, SLC35B3, C11orf21, PDE7B, PCSK5, LIFR, OR2B6, LPAR1, AKR1C3, ZNF860, KSR2, ANKRD30A, NGEF, CDC7, CTU2, DDX19B, COL18A1, CAGE1, AZIN2, KCNK10, TMPRSS5, TASOR, GLDC, ZNF250, SDK2, CYFIP2, MAP3K5, GSAP, SLC43A3, LSG1, CES2, ARHGEF11, PRMT3, ACTL7A, LRGUK, USP45, NAV1, NSMCE2, BRD1, TACR1, HSF2BP, MINAR2, SMTNL2, ARHGAP11A, SYT14, ANKMY1, MAGI2, EPO, GOLGA8B, ZNF469, DPP7, KATNIP, HLA-DQB2, SH3GL2, CCDC102B, CES3, OSBPL3, RAPGEF5, POP7, MAP7, RORA, MED24, VEZT, PCDH9, SPTBN1, TMEM132B, CARMIL1, ABTB3, AKR1C4, BAZ1B, ARMC3, EBF4, PTPRR, FBXL12, ATP5F1A, SH3D19, CNTN5, PTPRD, PHF2, RBFOX1, LMO7
Column: tp2017210x5.xlsx-IPA_GENES-Pursuit_Maintenance_Gain_n_103_genes
Caption: Click here for additional data file

Paper: PMC5682604
